Gene lists read by software from the paper's tables and supplementary files (Rummagene). Names were converted to human gene symbols, whatever the organism studied; row order is not kept.

Genes (6): SDCBP, CD82, MMP11, DENND2B, CRYBG1, ST7
Column: 12886_2013_Article_503.nxml--Sequence_type
Caption: small yellowish-white deposits were found on the surface of the removed buckle material (Figure **2**)  Summary of 16S rDNA clone library analysis of the infected buckle materialST1ST2ST3ST4ST5ST6ST7ST8ST9ST10

Paper: PMC4255664
